Paper: PMC6293527
Source: Rummagene, which extracts columns of genes from supplementary tables. Genes are given as human symbols even where the study used another organism, and not in the table's order.

Column: 12860_2018_Article_178.nxml--Surface_marker
Caption: both UCMSCs and AMMSCs expanded in PL, expressed high levels of CD73, CD90 and CD**1**  Surface marker expression levels of UCMSCs and AMMSCs in PLUCMSCsCD73CD90CD105CD14CD19CD34CD45HLA-DR
Genes (6): CD14 CD19 CD34 NT5E PTPRC THY1
